Gene lists read by software from the paper's tables and supplementary files (Rummagene). Names were converted to human gene symbols, whatever the organism studied; row order is not kept.

Genes (145): EPS15 UBTD1 CPNE6 H2BC5 SHANK2 SLC25A32 LGALS1 PDE4D CGN RGS2 CHRM3 CCL16 DOCK7 CREB3L2 CCDC186 A4GNT PRKG2 DOCK1 DYRK4 HLA-DPA1 HDAC4 CUL3 ANKRD22 CPM VIM VSTM1 TOLLIP TNFRSF21 UTP23 FOXN3 ARSG TRIM27 LIN7A TRERF1 POU2F1 SYCN KSR1 NEIL3 NINJ2 RIBC2 HAL MEFV OLR1 SLC33A1 NEO1 CHN2 NLK SDCBP2 SMAD3 EEA1 TRMT6 CACNA2D4 CASR STK40 ANXA1 CACHD1 NRF1 ARHGEF10 TREM1 CD300LB GIPR FMNL2 VOPP1 PIP4K2A MACIR RFTN1 TNFAIP8 GALNT3 RCBTB2 PNPLA8 ARHGAP18 SRBD1 MPPE1 RCOR1 NFIL3 PSMB7 LIMD1 AIM2 JAZF1 TEX2 TG PLA1A PDZK1IP1 TAS2R40 MEAF6 KANSL2 FAM120B DHX8 RAB10 SMYD2 GFOD1 SDC2 DST TPCN2 WDFY2 LIPN MAP3K14 KLRG1 PREX1 PRICKLE2 CCDC102B NOD1 NLRC4 EBF1 SLC2A9 SORT1 MBOAT1 RAB7A NCAPG2 NOTCH4 FAR2 ASTL PIK3R6 CBS TTLL4 SLPI S100A8 MAS1L KCNE1 PELP1 DCAF5 SIK3 ERCC3 TPST1 NAV2 PTCD3 CSTA CLINT1 DIP2B AQP9 ADIPOR2 IQGAP2 RNF220 ATL3 C4BPA MPZL3 NT5DC1 LNX2 RNF130 ASAP1 MTHFD1L TAF1B SERPINB10 UNKL SLC43A2
Column: Table_1.XLSX-TableS2-DNAm_data-Unnamed_10
Caption: screening questionnaires. The majority of individuals included in this study are of Caucasian descent (**Supplementary Table 1**)  Click here for additional data file

Genes (26): CADPS2 PREX1 ANXA1 MED12L DOCK1 HDAC4 DST SYNE1 ARHGEF10 PRICKLE2 NEO1 NRCAM PRPF39 NAV2 SHANK2 POT1 CACNA1C SDC2 RPS6KA2 CHRM3 UBE2H MET CUL3 NFIA ST7 KIAA0232
Column: Table_1.XLSX-TableS5-SFARI_Risk_Genes-Supplementary_Table_5_Differentially_methylated_genes_that_overlap_with_some_of_known_ASD-risk_genes_classified_by_SFARI_Gene
Caption: screening questionnaires. The majority of individuals included in this study are of Caucasian descent (**Supplementary Table 1**)  Click here for additional data file

Genes (11): MXD3 SLPI PLAT C4BPA SLC33A1 CBS S100A8 ARSB BAG6 TGIF1 LGALS1
Column: Table_1.XLSX-TableS6-DMRS-Unnamed_7
Caption: screening questionnaires. The majority of individuals included in this study are of Caucasian descent (**Supplementary Table 1**)  Click here for additional data file

Genes (30): CSTA TRMT6 DHX8 PRICKLE2 MAP3K14 PNPLA8 MACIR RNF130 CACHD1 CCDC102B AQP9 AIM2 ANXA1 SERPINB10 VOPP1 FAR2 SLPI GFOD1 NAV2 SDCBP2 FOXN3 TAF1B ARSG MEAF6 TG SLC2A9 ANKRD22 PF4 TPCN2 PTCD3
Column: Table_1.XLSX-TableS7-Unnamed_10
Caption: screening questionnaires. The majority of individuals included in this study are of Caucasian descent (**Supplementary Table 1**)  Click here for additional data file

Genes (7): DYNC1H1 VPS13B SYNGAP1 CNTN5 TLK2 TAF6 HDLBP
Column: Table_1.XLSX-TableS8-Unnamed_2
Caption: screening questionnaires. The majority of individuals included in this study are of Caucasian descent (**Supplementary Table 1**)  Click here for additional data file

Genes (34): CIC PTPN11 CSDE1 ADNP SYNGAP1 DOCK8 ASH1L KIRREL3 SCN2A SETBP1 RELN KDM6B WDFY3 SPEN TRPC6 PER2 CAPRIN1 ZMYND8 KMT2C SHANK3 ATP10A MYO5A PAX5 SET NBEA GIGYF1 CACNA1C NLGN2 TET2 NCOR1 CPEB4 TLK2 KCNQ2 CACNA1H
Column: Table_1.XLSX-TableS9-Unnamed_2
Caption: screening questionnaires. The majority of individuals included in this study are of Caucasian descent (**Supplementary Table 1**)  Click here for additional data file

Paper: PMC8085304
